Source: Rummagene, which extracts columns of genes from supplementary tables. Genes are given as human symbols even where the study used another organism, and not in the table's order.

Genes (21): C1QC, GZMB, COL2A1, MMP9, CD3G, CD177, MUC1, FCN1, CD19, CLEC9A, COL1A1, JCHAIN, TAGLN, CXCL14, CD3D, KIT, VWF, HLA-DQB1, VEGFA, TOP2A, NKG7
Column: mmc4.xlsx-Supplementary_Table_3-Feature_genes

Genes (33): CD8A, COL1A2, EPCAM, APOE, CXCL9, MARCO, XCL1, IL7R, CSF3R, KLRB1, PCNA, CXCL8, MS4A1, IL3RA, PECAM1, CD14, GNLY, LAMP3, FOXP3, MKI67, SFRP2, NDRG1, SPP1, WDFY4, TPSB2, SKAP1, CD2, FCGR3A, ACP5, HLA-DRA, MYL9, CD69, S100A1
Column: mmc4.xlsx-Supplementary_Table_3-Unnamed_4

Genes (31): COL3A1, IDO1, S100A1, IL1B, SOX2, MRC1, SPP1, DCN, TPM2, MS4A3, SFTPC, CCL5, MKI67, TCL1A, FGFBP2, SIGLEC15, CXCL10, FOLR2, LTB, CLEC10A, GZMA, COL4A1, FCGR3B, TPSAB1, XCL2, XCL1, BCL11B, CTLA4, NKG7, TOP2A, IRF8
Column: mmc4.xlsx-Supplementary_Table_3-Unnamed_5

Genes (35): UBE2C, NKG7, FBLN1, AGBL4, ATP6V0D2, MPO, FYN, AIF1, JCHAIN, CD79A, APOC1, THY1, S100A8, CCSER1, COL11A1, SIGLEC15, SLC2A1, TREM2, LST1, FCER1A, KLRK1, GZMB, ICOS, MS4A2, IL32, SPARC, TIGIT, RNASE1, XCL2, GNLY, ANPEP, KLRB1, S100A12, COL4A2, PCNA
Column: mmc4.xlsx-Supplementary_Table_3-Unnamed_6

Genes (7): C4A, C9, C7, C3, C2, C5, C6
Column: mmc8.xlsx-Matrix-Unnamed_4

Paper: PMC11970323
